Paper: PMC12875168
Gene lists read by software from the paper's tables and supplementary files (Rummagene). Names were converted to human gene symbols, whatever the organism studied; row order is not kept.

Column: IJC-158-1927-s001.xlsx-Gene_and_Probe_Details-nCounter_Metabolic_Pathways_Panel_-_Gene_and_Probe_Details; IJC-158-1927-s001.xlsx-Annotations-nCounter_Metabolic_Pathways_Panel_-_Annotations; IJC-158-1927-s001.xlsx-Metabolism_Themes-nCounter_Metabolic_Pathways_Panel_-_Themes; IJC-158-1927-s003.xlsx-Khan0304-Probe_Name
Genes (763): NDUFB1, APOC2, PGK1, SREBF1, SOD3, NDUFA1, GLS2, PNP, KMO, GZMB, PRKAB2, GOT2, EFNA4, PLK1, PRR5, D2HGDH, PRDX1, PSMB1, FLT1, MAT1A, KYAT1, MRPS5, MPO, CTSW, HAAO, LTB, SDHC, KMT2E, APOB, RANBP2, IRF4, RRM1, TXNRD1, SMAD2, RPS6KB1, STK11, TPX2, APOM, ATXN7, ERN1, BHMT, PSMA7, LDHC, FANCD2, ZNF85, COL4A1, ALDH2, THBS2, TIMELESS, ALDOA, GLUD1, NKG7, EOMES, LAMC1, NADK2, ADH4, CCNA1, WNT2, FNIP1, ABL1, TKT, CD68, MTF1, PDK1, ACOX1, REST, SREBF2, SDHA, TELO2, GRAP2, MGST3, CD36, NDUFB11, STAT5A, IDO2, GAPDH, NOS1, TRAF1, GLUL, CD244, ITCH, ASH1L, UCK2, FPR1, CA12, MAP3K12, DUOX2, ATF4, LTA4H, CCL19, EZH2, MAPDA, MCAT, FOXP3, KRT1, GATM, ZNF43, ACAP2, MAP2K3, PSMA3, NDC1, IRF1, CTSZ, RPLP0, XRCC2, CDK9, GCLC, PYCR2, VHL, NEDD8, RIMKLB, CMKLR1, NRDE2, FDXR, CYP8B1, AMDHD1, SMAD4, TDO2, BLK, TF, HMOX1, APOC3, PDPK1, LAMTOR4, WNT1, CBL, STK3, ZNF708, CSF3R, PAH, DGUOK, NAGLU, CCL13, SLC16A1, TXN, ACACB, IDO1, MTOR, NDUFB10, AOC3, NOX4, GART, OAZ1, NFAT5, SEC13, FCAR, ARID1B, CREB3L3, NPM1, UPP2, ZNF254, GADL1, COX14, MAPKAP1, NDUFS7, UQCRQ, ITGB1, FNIP2, IDNK, COPS6, PTK2, THBS1, HDC, CDCA8, MAT2A, ADH7, KLRD1, AOC1, ODC1, COG7, TNFRSF4, CENPA, AADAT, NUP205, ALOX12, TLK2, XDH, NDUFB4, NAALAD2, BTK, RRAGC, CACNB4, FBP1, DEPTOR, HEXB, MS4A2, MYCN, SAP130, LAMA4, ASNS, PDHA1, ASPG, RICTOR, CYP1A1, GOT1, PIK3R4, INSR, GTSE1, COX4I1, ACY1, ABCF1, HLA-DRB1, HK1, GLYAT, NEU1, BHMT2, UQCR11, DHX16, RBKS, CD6, HSF1, IDH1, ARG1, MYB, USP8, LTC4S, HJURP, CD63, MSH2, EGFR, MAPK8, PIK3R3, EXO1, PRKN, BRAF, CPA3, STAT1, LEPR, GBA1, ITK, SOD2, COX7B, CTSL, CTSA, MPC1, HLA-C, CACNG7, CLSPN, PTGER4, PYCR3, CACNA1A, MAP2K1, GZMH, SMAD3, ATP6V1F, AR, KMT2D, CXCR6, MS4A1, AKT3, OGDHL, BUB1B, HSPE1, COX5B, OTC, MS4A4A, CXCL9, FOLH1, IDH3G, NQO1, CHMP6, HK3, POLR2A, CD19, TYMS, APRT, SLC1A5, AKT1S1, ALOX5, GUSB, CPT1A, EDC3, NOX1, NOS2, SERINC3, CDA, HADH, PSMB10, KYAT3, PTPRC, PIK3CB, HIF3A, TBK1, SLC7A5, LY86, MAP2K2, ADK, UCKL1, DGLUCY, TTPA, AP2S1, CYP1B1, GAPDHS, SLC6A19, ASPA, LDHB, TCL1A, NUP62, NDUFA11, VPS28, COXFA4, LAT, ACAA2, ATP5ME, KIF2C, BUB1, CTSS, TBXAS1, UBB, SLC16A3, AOX1, CD40LG, AKT2, HPRT1, PDK4, ITGAM, KLRK1, DDC, CCND1, PDCD1LG2, PSMC1, IDH3B, TLR7, SLC2A6, ADH1C, ADH1B, NCAPH, PPM1A, PRKAB1, SRR, GAD1, MAPK8IP1, PTPN5, AMPD2, SLC3A1, WDR45, FCRL2, IL7, NDUFS8, MAP1LC3B, NDUFA2, HSD11B1, RIMKLA, ZNF91, SLC2A8, AMPD1, SLC7A9, RPIA, SQSTM1, HACD2, SLC2A14, FABP5, PGM2, FOLR3, LCK, PRKAA1, RELA, ARID1A, PRIM2, ECHS1, CD180, PIK3C2A, TPR, FANCA, RPS6KB2, GCK, TYMP, IL4I1, SLC6A18, GLRX, LDHA, SHMT1, CD28, CYP1A2, EPC1, ACAT2, CCL5, SOS2, SLC16A6, PGAM2, SLC27A1, GMPR2, MPC2, STAT3, UQCR10, CPS1, IL4, FLT3, ADA, PPARGC1A, HERC1, PTEN, PIK3CD, PYCR1, ACMSD, GMPS, NSD1, PDCD1, NCOA2, LAMTOR2, GNG12, SHMT2, FDX1, KDM3B, PRKAA2, RPL23, PDGFB, MYC, HEXA, CD8B, PHGDH, NDUFA12, CAD, CACNA1E, NR2F1, TNF, PIK3R2, S100A12, CS, NME1, ASPNAT, CEACAM3, AKT1, MLYCD, HSPA4, NPR1, AKR1C4, KLRB1, HLA-A, CD3G, RUNX2, RAD51, FOLR1, GSK3B, TBP, ACSF3, STK11IP, MLST8, MSRB2, SERINC1, WRN, COL6A1, ME2, GLS, BRCC3, PRKAG1, NFKB2, LY96, TIGIT, SDHB, PKM, ASCL1, PFKL, NFE2L2, APOE, ITGA11, TIGAR, NPR2, PPAT, PPARG, KYNU, SH2D1A, FGF1, NOD2, FCF1, CCNA2, DCK, GZMA, IFNG, RBP4, COX6A1, SLC2A1, CD8A, GMPR, ZNF136, ASMT, RBBP5, CYBB, HLA-E, PCK1, TBC1D10B, PRKAG2, RPTOR, MYBL1, TK2, L2HGDH, ARPC4, VEGFA, NCOR1, ATF7, CHMP2A, SLC2A3, GRIN1, NOS3, SOX2, NDUFB2, HRAS, RPS6KA1, SCD, WASHC4, PFKM, CACNG3, TH, LAMTOR5, ATG101, CYP4A22, TP53, HSD17B8, DMGDH, CAT, TLR10, ZNF253, SLC16A11, ADH1A, SOS1, APOA1, IL21R, CD274, CARD11, COX7C, CD27, CD3D, UCK1, NRAS, CD14, ACADL, CD163, SELENOK, SLC16A2, NDUFA13, FASN, SLC3A2, GLYCTK, CCL4, AMPD3, ACACA, GDA, PNOC, KRAS, MKI67, CAB39, PRF1, TLR2, KAT6A, PKLR, SDS, BCL2L1, GYS2, PLA2G15, ALDOB, COX6B1, IMPDH2, HPD, BAD, NOX3, YWHAZ, SERINC2, GPX1, PDK3, PEBP1, GPS1, RUNX1, DUOX1, ENO3, SLC2A5, MYD88, MYBL2, PTGES, ACOT12, UBE2T, KMT2A, PEMT, GPT, SNF8, GAPVD1, HNF4A, PSME2, TRAT1, LAMB1, TFAM, RAD51AP1, USP39, IL2, EHHADH, HK2, PCLAF, ZNF682, GABARAP, BRCA2, CACNG2, CD247, NFKB1, TLR4, SLC25A1, COX8A, ZNF93, H6PD, SLC16A7, PRDX5, SIGLEC5, CTPS1, PFKFB1, ITGA1, NDUFB8, FH, KEAP1, NDUFA3, NCR1, SERINC5, CTSD, GNLY, PRKCG, CDC20, ADH6, SPIB, ITGB2, MYCL, TRAF6, SRM, LTA, IL2RA, STAM2, IMPDH1, AANAT, DAO, MAPT, CA9, PSMD13, PDK2, KPNA2, NDUFA6, PSPH, STAT6, GPI, CTLA4, COX5A, PRIM1, DTL, DERA, TPH1, EEA1, PUDP, AFMID, POLE, A2M, SLC7A11, NME2, SLC6A12, TFRC, PDP1, ATG2B, CD4, BRIP1, IL10, CD276, AGXT2, IL6, PTGS2, CCNB2, ZAP70, CDCA5, TK1, GPX4, ZNF675, ZNF100, NADK, BRCA1, ITGB5, SOD1, RRM2, BIRC3, NRF1, ACAT1, FAH, JAK2, KIR3DL3, ASS1, CLOCK, SEM1, PTK6, ARF5, ICOS, NGFR, RGN, MRAS, BCL2A1, PSAT1, TBX21, PDGFRB, NDUFB7, FAHD1, OAT, GNS, TALDO1, ALOX15, PRPS1, TECR, HLA-DQA1, EME1, CBR4, TP63, PGD, APOA2, ZNF610, APOA4, PRODH2, ATF7IP, ASL, FANCI, FASLG, CD3E, PIK3R1, IDH3A, CYP4A11, PIK3CA, TET2, SDSL, G6PC1, ERCC6, CTCF, ADORA2A, PTGS1, S100A1, UBE2C, PLCG1, BCL2, NFS1, PSMB3, INMT, COL6A3, PCK2, TTR, ARID2, SLC16A13, IDH2, OGDH, NDUFA7, HSF2, KANSL1, UPP1, HSPA2, ENO1, ATOX1, NT5E, G6PD, FTCD, TXN2, CD209, HIF1A, AGK, UMPS, LAG3, TNFRSF17, CD84, AK3, GCDH, FOXM1, RB1CC1, MAPK1, DNAJC14, AGXT, SLC16A8, ATP5F1D
